Paper: PMC7542370
Gene lists read by software from the paper's tables and supplementary files (Rummagene). Names were converted to human gene symbols, whatever the organism studied; row order is not kept.

Column: mBio.02435-20-st004.xlsx-Supplemental_Table_S4-Unnamed_0
Genes (414): ABCA1 ABCA7 ABCC1 ACTG1 ADAM15 ADAM17 ADM ADORA2A ADORA2B ADRB2 AGER AGO2 AGO4 ALDH1A2 ALOX5 ALPL ANXA5 AOC3 AP2A1 APBB1IP AQP9 ARHGAP27 ARRB1 ASGR1 ASGR2 ATG7 ATP1B1 ATP2B1 BATF BCL3 BIRC2 BIRC3 BTNL8 C1RL C3 C3AR1 C5AR1 C5AR2 CAMK2G CARD9 CAT CCL20 CCL22 CCL3 CCL3L3 CCL4 CCL4L1 CCR1 CCR2 CCR5 CCR7 CCRL2 CD1D CD274 CD276 CD300E CD300LF CD36 CD40 CD40LG CD44 CD55 CD58 CD59 CD63 CD80 CD83 CDKN1A CDKN2D CEBPA CFP CLCF1 CLEC10A CLEC5A CMPK2 CMTM2 CORO1A CORO1B CR1 CRLF2 CSF1 CTLA4 CTNNBIP1 CTSK CTSL CX3CR1 CXCL1 CXCL16 CXCL2 CXCL3 CXCL5 CXCL8 CXCR1 CXCR2 CXCR4 CYP4F3 CYSLTR2 DDIT4 DDX21 DDX60 DGKZ DHX58 DPEP2 DPYSL2 DUSP1 DUSP10 DUSP4 EBI3 EDN1 EGR1 EGR3 EHD1 EIF2AK2 EPAS1 EPOR EREG F2RL1 F3 FCAR FCER1A FCGR2A FCGR3A FCGR3B FCGRT FCN1 FEZ1 FFAR3 FLT1 FLT3 FNTB FOS FOSB FOSL1 FOSL2 FTH1 GAB1 GBP1 GCH1 GCLM GEM GNA15 GNAI2 GPX3 GTPBP1 H3-3B H3C4 HAAO HBEGF HCAR2 HERC5 HES1 HIF1A HLX HMGA1 HMOX1 HPS5 HRH1 HRH2 HSP90AA1 ICAM1 ICOS IDH1 IDO1 IER3 IFI30 IFI44 IFI44L IFI6 IFIH1 IFIT1 IFIT2 IFIT3 IFIT5 IFNG IFNLR1 IGFBP4 IL10 IL17RA IL18 IL1A IL1B IL1R1 IL1R2 IL1RN IL2RA IL33R IL6 IRAG1 IRAG2 IRAK2 IRF5 IRF7 ISG15 ISG20 ITGAL ITGAV ITGB2 ITPK1 IVNS1ABP JAML JUN JUNB KDM6B KLF4 LAMP3 LCP2 LGALS3 LGMN LIF LILRA1 LILRA2 LILRA5 LOXL3 LRP1 LRP12 LRP3 LRRC32 LRRK2 LST1 LTA MAFF MAFG MAFK MAP2K3 MAP3K3 MAP3K8 MAPK14 MAPK3 MARCHF1 MARCHF3 METRNL MGLL MGST2 MME MMP14 MMP25 MNDA MSR1 MSRB1 MT2A MTF1 MX1 MX2 MYO1F NAIP NBEAL2 NCF1 NCF4 NCR3 NDFIP2 NDRG2 NDST1 NECAP1 NECTIN2 NFAM1 NFE2 NFIL3 NFKB1 NFKB2 NFKBIA NFKBID NFKBIZ NHERF1 NLRC4 NLRP12 NLRP3 NLRP6 NLRX1 NOCT NR4A1 NRP1 OAS1 OAS2 OAS3 OASL OLR1 OSM OXSR1 P2RX4 P2RX7 PADI4 PAPSS2 PDE4B PDE4D PECAM1 PER1 PINK1 PLA2G7 PLAU PLAUR PLEK PLSCR1 PMAIP1 PNP PNPLA8 PPARG PPIF PRKACA PRNP PROK2 PSTPIP1 PTGDR PTGDR2 PTGER4 PTGES PTGS2 PTX3 PYCARD RAB1A RAB7B RABGEF1 RANBP2 REL RELB RGCC RGS1 RGS14 RIN1 RIN3 RIPK2 RNF135 RPS6KA1 RPS6KA4 RSAD2 S100A4 SCARF1 SCIMP SELPLG SEMA4A SEMA7A SERPINB2 SERPINB9 SERPINE1 SH2B2 SIT1 SKIL SLC16A3 SLC3A2 SLC44A2 SLC7A11 SLC7A5 SLC7A7 SNX18 SNX9 SOCS1 SOCS3 SOD2 SORT1 SPHK1 SPON2 SPP1 SPRY2 SQSTM1 SRC SRF SRGN STAB1 STAT1 STAT4 STING1 SYK TBK1 TBXAS1 TFRC TGM2 THBD TICAM1 TIMP1 TIMP2 TIPE2 TLR1 TLR10 TLR5 TLR6 TLR7 TLR8 TNF TNFAIP3 TNFAIP6 TNFRSF4 TNFSF10 TNFSF13 TNFSF14 TNFSF15 TNFSF8 TNFSF9 TNIP1 TNIP3 TOM1 TP53INP1 TP53INP2 TRAF1 TRAF3 TREM1 TRIB1 TRIB3 TRIM22 TRIP10 TSPAN32 TSPO TUBA4A TXN ULK1 UNC93B1 USP18 VCL VEGFA VSTM1 WAS WLS XAF1 ZC3H12A ZEB1 ZFP36
